Source: Rummagene, which extracts columns of genes from supplementary tables. Genes are given as human symbols even where the study used another organism, and not in the table's order.

Genes (56): MAP2K2, PIK3R2, SMAD2, CACNA2D2, PIK3R3, PRKACA, PRKCA, DUSP4, EFNA3, FGF2, COL5A2, RASGRP1, COL4A5, DUSP6, GNG4, CDC7, CACNA1E, RAD21, PDGFD, KITLG, AKT1, CCNA1, CDKN2C, BAD, KIT, MAP2K1, HDAC10, MET, FLNA, CDKN2D, CDK6, FGFR4, RAC3, ITGA2, ITGA3, E2F1, MYB, EPHA2, HGF, TP53, FN1, EIF4EBP1, MAD2L2, FGF9, FAS, PRKAR1B, CASP7, CHEK2, MAP2K6, MYD88, ITGB4, IRS1, PKMYT1, PPP3CA, NGFR, FGFR2
Column: ijms-22-07424.nxml--Genes_Cell_Line
Caption: associated with PI3K-AKT, cell cycle-apoptosis, and MAPK pathways. As shown in Table 2 and **Table 3**  Downregulated DEGs in NCI-H520 and NCI-H23 cells in response to MS13 treatmentNCI-H520EPHA2NGFRMYBITGB4COL4A5* THBS1KITKITLGPDGFDFN1ITGA2* MCM-7E2F1MAP2K1CDKN2CPRKAR1BCDKN2DCASP7PKMYT1HDAC10MYD88* SKP2CACNA2D2CACNA1EDUSP4MAP2K6* MAPTTHSBP1DUSP6RASGRP1PIK3R2BADCDK6PIK3R3* PIK3CBFGF9PRKCAMAP2K2* MAPK3* TGFB2PRKACAAKT1NCI-H23HGFCOL5A2GNG4METITGA3IRS1EFNA3EIF4EBP1CCNA1SMAD2CHEK2MAD2L2CDC7RAD21RAC3FLNAFASPPP3CAFGFR2FGF2FGFR4TP53

Paper: PMC8307969
